Paper: PMC11804167
Source: Rummagene, which extracts columns of genes from supplementary tables. Genes are given as human symbols even where the study used another organism, and not in the table's order.

Column: JNC-169-0.nxml-TABLE_3-Unnamed_17
Genes (21): BMAL1 CLTC COQ5 CYB561 GOLPH3 GOLT1A HS3ST4 MARCHF1 PTPRN2 RAB30 RNF167 SELENOS SLC25A11 SLC5A6 SNX17 SORCS2 SORL1 SPNS2 SPNS3 THRAP3 TRAPPC3

Column: JNC-169-0.nxml-TABLE_4-Unnamed_23
Genes (40): AIF1 ANK1 ATP13A1 BDH2 C2 CARMIL1 CISD2 F5 FTH1 FUT3 FUT6 H1-2 H2AC15 H2BC12 H2BC17 H2BC5 H4C8 HFE HMGN4 IREB2 LONP1 LTA MAFK NOTCH4 PINK1 POU5F1 PPIF PRSS16 PSMB9 PSORS1C1 SLC39A8 SLC40A1 SLC7A8 STAM TCF19 TFRC TMPRSS6 VARS2 ZNF322 ZSCAN9

Column: JNC-169-0-s002.xlsx-TableS2-Unnamed_1
Genes (583): ABAT ABCB6 ABCB7 ABCC5 ABCD3 ABCE1 ABCG2 ACACA ACKR1 ACO1 ACO2 ACP5 ACSL1 ACSL3 ACSL4 ACSL5 ACSL6 ADD1 ADD2 ADI1 ADIPOR1 ADO AGMO AGPAT4 AHSP AIFM2 AKR1C1 AKR1C2 AKR1C3 AKT1S1 ALAD ALAS2 ALDH1L1 ALDH6A1 ALG2 ALKBH1 ALKBH2 ALKBH3 ALKBH8 ALOX12 ALOX12B ALOX15 ALOX15B ALOX5 ALOXE3 ANK1 AOX1 APC AQP3 ARHGAP1 ARHGEF12 ARL2BP ASIC3 ASNS ATG10 ATG101 ATG12 ATG13 ATG14 ATG16L1 ATG2A ATG3 ATG4A ATG5 ATG7 ATP13A2 ATP6AP1 ATP6V0A1 ATP6V0A2 ATP6V0A4 ATP6V0B ATP6V0C ATP6V0D1 ATP6V0D2 ATP6V0E1 ATP6V0E2 ATP6V1A ATP6V1B1 ATP6V1B2 ATP6V1C1 ATP6V1C2 ATP6V1D ATP6V1E1 ATP6V1E2 ATP6V1F ATP6V1G1 ATP6V1G2 ATP6V1G3 ATP6V1H ATP7A ATRX B2M BACH1 BBOX1 BCAM BCL2 BCS1L BDH2 BECN1 BLVRA BLVRB BMP2 BMP2K BMP6 BNIP3L BOLA1 BOLA2 BOLA2B BOLA3 BPGM BSG BTBD9 BTG2 BTRC C19orf12 C3 CA1 CA2 CALR CAND1 CARD9 CASP10 CAST CAT CBS CCDC28A CCND1 CCND3 CD55 CDC27 CDO1 CDR2 CH25H CHMP5 CHMP6 CIRSR CISD1 CLCN3 CLCNKB CLIC2 CLPX CLTC COASY COL2A1 COL7A1 COQ2 CP CPOX CRAT CTH CTNS CTSB CTSE CUL1 CYB561 CYB561A3 CYBB CYBRD1 CYGB CYP11A1 CYP11B1 CYP11B2 CYP17A1 CYP19A1 CYP1A1 CYP1A2 CYP1B1 CYP20A1 CYP21A2 CYP24A1 CYP26A1 CYP26B1 CYP26C1 CYP27A1 CYP27B1 CYP27C1 CYP2A13 CYP2A6 CYP2A7 CYP2B6 CYP2C18 CYP2C19 CYP2C8 CYP2C9 CYP2D6 CYP2D7 CYP2E1 CYP2F1 CYP2J2 CYP2R1 CYP2S1 CYP2U1 CYP2W1 CYP39A1 CYP3A4 CYP3A43 CYP3A5 CYP3A7 CYP46A1 CYP4A11 CYP4A22 CYP4B1 CYP4F11 CYP4F12 CYP4F2 CYP4F22 CYP4F3 CYP4F8 CYP4V2 CYP4X1 CYP4Z1 CYP51A1 CYP7A1 CYP7B1 CYP8B1 DAAM1 DAXX DCAF10 DCAF11 DCAF17 DCUN1D1 DEPTOR DLAT DMTN DNAJC24 DNM2 DOHH DPH3 DPP4 DRD2 E2F2 EGLN1 EGLN2 EGLN3 EIF2AK1 EIF2AK3 ELF4 ELL2 ENDOD1 EPAS1 EPB41 EPB42 EPOR ERFE ERMAP ETHE1 EZH1 FA2H FARS2 FAS FASLG FAXDC2 FBXL5 FBXO34 FBXO7 FBXO9 FDFT1 FDX1 FECH FGF23 FLVCR1 FLVCR2 FN1 FN3K FOCAD FOXJ2 FOXO3 FOXP1 FOXP3 FRRS1 FTCD FTH1 FTHL17 FTL FTMT FTO FXN G6PD GALNT2 GAPVD1 GATA1 GCH1 GCLC GCLM GDE1 GDF2 GLRX3 GLRX5 GMPS GPX4 GSS GTPBP2 GYPA GYPB GYPC GYPE H1-0 H4C3 HAAO HAGH HAMP HBA1 HBA2 HBB HBD HBQ1 HBZ HDGF HEBP1 HEPH HEPHL1 HFE HIF1A HIF1AN HJV HLA-DQA1 HLA-DQB1 HMBS HMGCR HMOX1 HMOX2 HPX HRG HSPB1 HTATIP2 HTRA2 HYAL2 ICAM4 IFNG IGSF3 IREB2 ISCA1 ISCA2 ISCU JMJD6 KAT2B KCNE1 KCNQ1 KDM3A KDM7A KEL KHNYN KIF23 KLF1 KLF3 LAMP2 LCN2 LMO2 LMTK2 LPCAT3 LPIN2 LRP10 LTF MAP1LC3A MAP1LC3B MAP1LC3C MAP2K3 MARCHF2 MARCHF8 MARK3 MBOAT2 MCOLN1 MECP2 MELTF MFHAS1 MGST3 MINPP1 MIOX MKRN1 MLST8 MMGT1 MMP1 MOCOS MOSPD1 MPP1 MSMO1 MTOR MXI1 MYC MYL4 NAA10 NARF NCOA4 NDFIP1 NECTIN1 NEDD8 NEK7 NEO1 NFE2 NFE2L1 NFU1 NNT NOX1 NOX4 NR3C1 NUBP1 NUDT2 NUDT4 OGFOD1 OGFOD2 OGFOD3 OPTN OSBP2 P3H1 P3H2 P3H3 P4HA1 P4HA2 P4HA3 P4HTM PAH PANK2 PC PCBP1 PCBP2 PDX1 PDZK1IP1 PGLS PGRMC2 PHF2 PHF8 PHKG2 PHYH PICALM PIGA PIGQ PIK3C3 PIK3R4 PKLR PLA2G4A PLA2G6 PLOD1 PLOD2 PLOD3 POR PPEF1 PPEF2 PPOX PPP2R5B PRDX2 PRKAA1 PRNP PSMD9 PTGIS RAB11B RACGAP1 RAD23A RANBP10 RAP1GAP RB1CC1 RBM38 RBM5 RCL1 REP15 RHAG RHCE RHD RHEB RIOK3 RIOX1 RNF123 RNF19A RPS27A RPTOR RRM2 SAT1 SAT2 SC5D SCARA5 SCD SCP2 SDCBP SEC14L1 SELENBP1 SFXN1 SIDT2 SKIC2 SKIC3 SKP1 SLC10A3 SLC11A1 SLC11A2 SLC12A3 SLC1A5 SLC22A17 SLC22A4 SLC25A28 SLC25A37 SLC25A38 SLC2A1 SLC30A1 SLC30A10 SLC38A1 SLC39A14 SLC39A8 SLC3A2 SLC40A1 SLC46A1 SLC48A1 SLC4A1 SLC66A2 SLC6A3 SLC6A8 SLC6A9 SLC7A11 SMAD4 SMOX SNCA SOD1 SOD2 SPTA1 SPTB SPTLC1 SRI STEAP1 STEAP2 STEAP3 STEAP4 STK11 SYNJ1 TAL1 TBCE TBXAS1 TCEA1 TCIRG1 TENT5C TET1 TET2 TF TFAP2A TFDP2 TFF1 TFR2 TFRC TH TMCC2 TMEM9B TMLHE TMPRSS6 TNRC6B TNS1 TOP1 TP53 TPH1 TPH2 TRAK2 TRIM10 TRIM58 TRNT1 TSC1 TSC2 TSPAN5 TSPO2 TTC7A TTYH1 TXNRD1 TYR TYW5 UBA52 UBAC1 UBB UBC UCP2 ULK1 UROD UROS USP15 VDAC2 VDAC3 VEZF1 VMA12 VMA22 VPS13A VPS41 WAS WDR45 WIPI1 WIPI2 XDH XK XPO7 YPEL5 ZNF699

Column: JNC-169-0-s002.xlsx-TableS3-Unnamed_12
Genes (12): ADAM10 ADAMTS1 APOE ARL17B BCAS3 CLMN CTSB CTSH DOC2A FRMD4A INPP5D PTK2B

Column: JNC-169-0-s002.xlsx-TableS4-Unnamed_12
Genes (15): CLCN3 GXYLT1 KCNIP3 KCNS3 MCCC1 MIPOL1 PMVK RPS6KL1 SCARB2 SLC18B1 SLC44A4 SNCA TMEM163 TRIM40 UBTF

Column: JNC-169-0-s002.xlsx-TableS5-Unnamed_12
Genes (28): CBLB CENPO CTSH CYP24A1 DDAH1 EVI5 GATA3 HLA-DQA1 IFI30 IFITM3 IKZF3 IL2RA IL7R IQGAP1 KIF1B MALT1 NDFIP1 OS9 PHGDH RAD51B SLAMF1 TNFRSF1A TNIP3 TRIM71 TTC33 ZC3HAV1 ZFP36L1 ZNHIT3

Column: JNC-169-0-s002.xlsx-Sheet4-MAPPED_GENE; JNC-169-0-s002.xlsx-Sheet4-SNP_GENE_IDS
Genes (12): ADD1 ADGB BRF1 CRPPA EFR3A FAN1 KIF9 MSH3 OR10A2 PTDSS1 PTPRM RNASET2

Column: JNC-169-0-s002.xlsx-TableS7-Unnamed_50
Genes (16): ABCG2 APC BNIP3L FXN G6PD IGSF3 MYC NECTIN1 PC PRNP RBM5 SDCBP SKP1 SPTLC1 TFDP2 TP53

Column: JNC-169-0-s002.xlsx-TableS8-Unnamed_49
Genes (209): ABO AGER AIF1 ALAD ALK ANK1 ASNSD1 ATF6B ATN1 ATP13A1 ATP1B1 BAG6 BCL7B BDH2 BEST1 BTN2A1 BTN3A1 BTN3A2 C1RL C2 C4A C4B C9orf43 CCHCR1 CD4 CDA CDC26 CDSN CEBPE CHRNA3 CHST12 CILP2 CISD2 CLIP4 COL5A2 COPS7A CYP21A2 DDAH2 DDOST DDR1 DDX39B DMKN DMPK DMWD DSTN ENO2 ENTPD4 F5 FADS1 FADS2 FBXO46 FFAR2 FKBP15 FOXA3 FOXD4L1 FOXRED2 FTH1 FUT3 FUT6 GATAD2A GLP2R GMIP GNB3 GPANK1 GPER1 GPR146 GPR162 H1-1 H2AC13 H2AC15 H2AC17 H2AC4 H2AC6 H2AC8 H2BC12 H2BC13 H2BC15 H2BC17 H3C1 H3C2 H3C6 H4C1 H4C2 H4C4 H4C5 HAUS4 HFE HLA-B HLA-C HLA-DOA HLA-DOB HLA-DQA1 HLA-DQA2 HLA-DQB1 HLA-DQB2 HLA-DRB1 HLA-DRB5 HMGN4 HSPA1B IGFLR1 ING4 INTS1 IREB2 IRF2BP1 ITGA1 KCTD17 KRR1 LAG3 LONP1 LOXL2 LPAR2 LPAR5 LRRC23 LTA LY6G5B LY6G5C MAFK MANBA MAU2 METTL18 MGME1 MICA MICALL2 MICB MLF2 MLXIPL MPST MS4A14 MS4A6E MS4A7 MUC20 MYH9 MYPOP NANOS2 NCAPD2 NCR3 NKX3-1 NKX6-3 NME7 NOTCH4 NR2C2AP OR2B6 PELO PIANP PINK1 POLE3 POM121 POM121L2 POU5F1 PPIF PPP1CB PRPF4 PRSS16 PSD4 PSMB9 PSMG3 PSORS1C1 PSORS1C2 PTMS RCVRN RFXANK RNF5 RRBP1 SELL SIX5 SLC17A3 SLC19A2 SLC25A37 SLC31A1 SLC39A8 SLC40A1 SLC51A SLC7A8 SLC9B1 SNRPD2 SPDYA SPSB2 SSTR3 STAM SUGP1 SYMPK TAP2 TBL2 TCF19 TFRC TMEM147 TMEM184A TMEM258 TMPRSS6 TNF TNK2 TNXB TRIM38 TRMT61B TST TYW1B U2AF1L4 UBE2D3 VARS2 VWA7 WDR31 WDR43 YJEFN3 ZDHHC19 ZDHHC20 ZMIZ1 ZNF322 ZNF391 ZSCAN9
